Paper: PMC4907351
Gene lists read by software from the paper's tables and supplementary files (Rummagene). Names were converted to human gene symbols, whatever the organism studied; row order is not kept.

Column: NIHMS68408-supplement-Supplementary_Table_2.xlsx-ST2-Unnamed_2
Caption: imputation using an additional reference panel that comprised 196 high-coverage whole genome-sequenced UK individuals (**Supplementary Table 2**)
Genes (8): BCL11A, EEFSEC, KLF4, LSAMP, MYC, SKAP1, SSPN, STAU2

Column: NIHMS68408-supplement-Supplementary_Table_5.xlsx-ST7-Unnamed_3
Caption: robustly associated with the expression of nearby genes at the endometrial cancer risk loci (**Supplementary Table 5**)
Genes (46): ADSS1, AHNAK2, AKT1, BAHD1, BMF, BORA, BRF1, BTBD6, BUB1B, C14orf180, CCDC9B, CDCA4, CEP170B, CHST14, CLBA1, DIS3, DISP2, EIF2AK4, FSIP1, GPR132, GPR176, HDDC2, HEY2, HINT3, INF2, IVD, JAG2, KLF12, KLF5, KNSTRN, MYC, NCOA7, NUDT14, PAK6, PHGR1, PIBF1, PLCB2, PLD4, POU5F1B, SIVA1, SRP14, THBS1, TMEM179, TPD52L1, TRMT11, ZBTB42
